Paper: PMC9917736
Gene lists read by software from the paper's tables and supplementary files (Rummagene). Names were converted to human gene symbols, whatever the organism studied; row order is not kept.

Column: ijms-24-02848.nxml--Regulator_Molecule
Caption: investigated under tumor vs. normal conditions in gastric cells or tissues are summarized in **Table 9**  The levels of Cyclins and CDKs alter upon Tumorigenesis. The upregulation or downregulation of all Cyclins and CDKs investigated in gastric cancer tissues or cells compared to their normal counterpartsCyclin ACyclin B1Cyclin CCyclin D1Cyclin D2Cyclin ECyclin G2Cyclin L2Cyclin T2CDK1CDK4CDK5CDK6CDK7CDK8CDK9CDK10CDK12CDK13CDK14CDK18CDK19
Genes (8): CDCA5 SFN DDX21 NFYA RPL6 EGR1 PCBP2 EZH2

Column: ijms-24-02848.nxml--Cyclin_CDK
Genes (13): CDK10 CDK14 CDK1 CDK12 CDK8 CDK6 CDK4 CDK5 CDK18 CDK9 CDK13 CDK7 CDK19
